Source: Rummagene, which extracts columns of genes from supplementary tables. Genes are given as human symbols even where the study used another organism, and not in the table's order.

Genes (1218): COL23A1, NAAA, CAT, SH2D1A, TNFRSF18, NTF4, IGF2R, ROBO2, FGF18, MAP2K3, IL5, TXNDC12, EPHA2, HAMP, OLR1, FGF20, NAGK, EGFR, ADAMTS15, IMPDH2, UBB, CD207, NTRK2, NRG4, BOC, CNTF, ICAM1, DYNLRB1, HIBADH, IL22RA2, CLEC7A, TPM2, IL3, CFL1, IGFBP1, MAPT, PSME3, MMP1, TNFRSF12A, F5, CTSG, COL18A1, F7, JAM2, CDON, ANGPT4, KLK4, CD83, STAT3, NGF, CDNF, CD4, CASP10, NUDCD3, MB, PF4, FLT3, SEZ6L2, TIMP3, KIR2DL4, XPNPEP1, MFGE8, RTN4R, TNFRSF17, PTK2, RELT, GRK2, ICAM2, TNFRSF10D, ICOSLG, NTRK3, AMH, TNFRSF11A, PROK1, IL18R1, AMIGO2, CSNK2A1, BGLAP, ANGPTL4, PEBP1, CSF1, FAS, HMGB1, B2M, TNFRSF9, TFF1, DCTN2, BCL2L1, DCTPP1, LYPD3, ADGRG5, SFN, TNC, PYY, EIF4A3, CCL13, STK17B, LIFR, RBM39, IDE, CRTAM, ISG15, ERP29, CCDC80, PLA2G1B, RPS3, CA10, LEPR, CD63, UBE2I, A2M, TGFBR3, BGN, CFC1, IL7R, CD36, APOM, CLEC1B, JAML, TNFSF13B, PPID, METAP2, GPNMB, CST2, GFRA1, LGMN, WFIKKN1, F10, SIGLEC6, CST5, TBP, YWHAB, NRCAM, LILRB1, MAP2K2, PIAS4, EPHA3, NANOG, GZMA, CFH, BMPR1A, SOD3, FGF8, ING1, BRF1, IL15RA, INHBA, F2, RPS27A, PIM1, CFP, ANXA1, LRP8, PLXNB2, AK1, GFRA3, NCR2, SERPINA1, ADGRE2, TNFRSF4, TNFRSF1B, TGM3, NLGN4X, LUM, BID, YES1, BMP1, IL11, GDF2, REG4, CCL11, IGFBP4, SEMA6B, TSLP, ABL2, FLRT2, TPSB2, H2BC21, PAPPA, LMNB1, IL13, PDXK, BDNF, SCARF2, MAPKAPK5, DDR1, EFEMP1, HK1, IDS, EPHA1, PROS1, CDH1, CXCL13, F3, SHH, DDX19B, ANGPT1, FAM3D, GPT, KLK5, ANG, S100A7, TNFSF18, RSPO3, CCL22, MSTN, CD48, CCL3, BCL2L2, POMC, HPGD, F11, CPB2, SHC1, NTN4, SCGB2A1, APOL1, IL6ST, ESM1, CCL26, ALB, SERPINE2, HMGN1, BCAM, LTBR, CFD, CLEC11A, ZNRF3, EIF5, SPARCL1, PAK3, CASP2, PRL, C3, GDF15, SIGLEC14, LGALS9, KIRREL3, CDC37, ACE2, TNFRSF6B, SERPINF2, PDE11A, HNRNPAB, HIPK3, BMP10, CAMK2A, SST, ACY1, MMP10, S100A6, DKKL1, CTSD, AREG, FGF9, ACVR1B, CA1, GPC2, PGF, PRKCD, CST4, GDI2, PTPN11, LSAMP, DYNLL1, PRSS3, ERBB3, GPC3, CHEK2, ADM, HDGFL2, FAP, CEBPB, XCL1, MAP2K1, KRT18, ARID3A, CCL7, SERPINE1, RAN, AMN, CD59, LRPAP1, MET, HAPLN1, NXPH1, PDPK1, TNFAIP6, IL1R2, TNFSF15, FCRL3, PTGS2, CCL28, CCL14, GFAP, C7, PSPN, CFI, EDA, CDH15, LRIG3, CCN4, CNTN1, ANK2, FSTL3, IL18RAP, WNK3, IL17RD, BTK, MDH1, FER, CRP, FGFR2, IL12RB2, TGFBI, VTN, CAMK2D, CA13, NRXN3, SET, LCN2, CHI3L1, APOD, FCGR2B, IMPDH1, TF, ISLR2, MRC1, SECTM1, THBS2, PROC, DDR2, TPSG1, IL4R, STUB1, POR, ICAM5, MASP1, PLA2G10, SRC, CDKN1B, ANP32B, MICB, KIR3DL2, PRLR, TFPI, FABP5, SELP, SERPING1, MMP8, PTK6, PDE1A, PON1, PPY, MMEL1, C6, ROBO3, TAGLN2, PLAU, CD163, CRLF2, ALDOA, CXCL12, BMP6, EDAR, HBEGF, LDHB, RPS6KA5, CCL21, GFRA2, SEMA3E, ENG, SNCA, CFB, SPON1, NME2, IBSP, IL25, ATP5F1B, EFNB3, LMAN2, NR3C1, TIMP1, KNG1, ANXA6, HIF1A, LY86, ARG1, NCR1, ARSB, HJV, SKP1, FOLH1, IL24, BMPR2, PIK3CG, SIGLEC9, IFNA2, PDE2A, FUT5, IL17B, PRDX6, BCAN, JAG2, MED1, PPIA, VWF, CD209, CD80, TBK1, AHSG, TPO, MDM2, TNNT2, NPPA, DLL1, EPOR, OLFM4, CKAP2, KLK12, TGFB2, TYK2, DHH, TNFRSF13C, PES1, RXFP1, SLAMF6, LGALS7, IGF1R, RAD51, SPHK1, FCER2, CAMK1, HSPA8, MAPK8, SCARF1, KPNB1, IL34, CTSS, KEAP1, PDXP, HK2, FGF17, CHST6, HAT1, ARTN, IGFBP2, SNAP25, NR1D1, CCL24, GCKR, CDC42BPB, SIRPA, PECAM1, AURKB, IGFBP6, LDLR, ICOS, IL17RA, CCN6, NRG1, CTSF, IL20RA, ROR1, CCL25, KLK6, IFNA7, NTN1, PLXNC1, NMT1, GNLY, CXCL16, MSN, MAPKAPK3, KLK11, PGD, ADAMTS4, CCL16, KYNU, RPSA, GAS1, ADSL, LYZ, ADCYAP1, ANGPTL3, PARK7, CCL8, DKK3, PDE7A, GDNF, CCNB1, PCSK9, IL10RA, IL36B, CNDP1, IFNA10, BIRC7, GSTP1, CAPG, EPHB6, IL36A, PI3, RGMA, AGER, RSPO4, GDF5, NME1, ULBP1, TPM4, DNAJB1, ADAMTS1, ACP1, PDE3A, PRDX1, CNTN5, IGF1, PRDX5, TNFRSF8, PAK5, CADM1, PDIA3, SFTPD, AGR2, CD55, ASGR1, TYRO3, MAPKAPK2, GZMB, ADAM9, NRXN1, CTSH, SFRP1, HNRNPK, LBP, SELE, APOB, EHMT2, PGAM1, FGF23, TGFB1, FGF2, YWHAQ, CSRP3, PIGR, CAMK2B, OPCML, FASLG, PDE9A, CDH2, SLITRK5, EPB41, ITIH4, KREMEN2, APOE, CRELD1, IFNGR2, TNFSF4, H3C1, EFNA4, GSTA3, MAPK11, TNFRSF21, PRKCA, CNTN4, SNX4, CD27, DLL4, CHRDL1, CLIC1, RAC1, COMMD7, SHBG, GHRL, GPI, ERAP1, LRRTM1, DNAJC19, NACA, DSG1, ACAN, HPX, DDC, BAD, FGFR4, SMAD2, GPD1, CPE, CLC, MMP2, PRSS22, IL1A, CCL1, CADM3, INS, HINT1, MMP9, CDH12, PLCG1, C1R, CD200, DSC3, UBE2L3, ESR1, L1CAM, ATP5PO, CNTN2, CRIPTO, RPS3A, CYP3A4, PLA2G7, OAS1, AKR7A2, PTPN2, TNFRSF10A, STX1A, NTF3, PRKCI, FLRT1, IL10RB, LAG3, LRP1, PLA2G2E, ABL1, FAM107B, NCR3, COL8A1, FGF6, NID1, UBE2G2, IL10, SLC25A18, CALR, CCN2, HSPD1, ENTPD1, FAM3B, TMPRSS15, MATN2, DPT, DIABLO, MAPK13, PDCD1LG2, TNFRSF19, PRSS1, HGF, LGALS3BP, UNC5C, PRSS2, CXCL8, EPO, CKB, TFF2, LYN, NOTCH1, CTSE, ESAM, LGALS8, ESD, EPHA10, RET, OCIAD1, BPI, PA2G4, CYCS, FGF5, ALCAM, PKM, RPS6KA3, C5, ADIPOQ, C2, PRKCZ, PCSK7, DKK4, PTHLH, CCL5, LILRB2, GNS, ERBB4, FGF4, KLK8, FN1, HHLA2, NCAM1, INSR, UBC, GH1, RNASEH1, CCL2, LTBP4, FGF10, FSTL1, SLITRK1, MSR1, KLRF1, UBE2N, AFM, JAM3, CD5L, IGFBP5, CSK, SELL, IL4, HSPA1A, MPO, KLRK1, BCL2, SERPINC1, MMP7, HMGCR, FLRT3, LTA, CCL3L1, IL17D, CRISP3, IL2, LTF, EIF4EBP2, FGR, CD244, SMAD3, STK16, CPNE1, EPS15L1, IL1B, EPHA5, SOD2, TNNI2, IL9, CMPK1, MSLN, EFNB2, NBL1, MMP3, ENO1, PLA2G5, FTCD, CCL20, PAK6, EGF, SNRPF, PCNA, SPOCK1, SERPINA7, SMOC1, PPA1, IL6, RGMB, CXCL5, IL1R1, JAG1, BIRC3, MMP16, MYC, IL5RA, PRKCB, CTSB, VEGFD, HS6ST1, IFNB1, PPIB, AKT2, DBNL, IL20, P4HB, MMP14, HTRA2, CST3, PRKCQ, THBS1, RPS7, STAT6, PDGFC, DAPK2, UFM1, GRP, CD40LG, AFP, MEPE, ULBP3, PRTN3, BIRC5, CHIT1, IGFBP7, SEMA3A, POSTN, CHKB, MUC1, TNFSF9, SGTA, MIA, SOST, NOTCH2, IL17F, SERPIND1, CD200R1, PDK1, CCL19, HAVCR2, IL22RA1, GOT1, MDK, FLT3LG, ZAP70, MAPK14, LEP, VTA1, ARSA, PLAUR, MAPK12, S100A12, VIP, AGT, EREG, MBL2, SERPINA5, CXCL11, CA6, RAC3, PPIF, CX3CL1, GAPDH, CHL1, FST, TNFRSF10B, LRP1B, CASP3, IL27RA, SPOCK2, PTN, BMX, HDAC8, TNFSF14, UFC1, AIF1, SYNCRIP, FGFR3, SERPINA10, TNNI3, LGALS4, FLT4, NTRK1, PRSS27, ELANE, MRC2, BMPER, FRZB, SIGLEC7, LCORL, SLPI, EIF4G2, CD226, SPTAN1, CD177, KAT6A, MMP17, CXCL1, PFDN5, PSMA1, METAP1, ANGPT2, EFNA2, ACVRL1, DPP7, ICAM3, MAP2K4, CAST, TNF, LRRTM3, GHR, LCK, DSC2, FETUB, KLK7, MPL, CA2, IFNG, PDGFB, CFHR5, EFNA3, CSF1R, TG, GDF11, WIF1, TNFRSF11B, USP25, TNFRSF14, COTL1, CCL4L1, SERPINA6, TNFSF12, CHGA, KLK13, GP6, THBS4, STAB2, BMP7, GCG, WNT7A, CDH6, FCAR, IL23R, C1QBP, HSD17B1, CMA1, SERPINF1, NEGR1, EIF4H, UNC5D, CCL15, PDGFA, NAPA, RSPO2, LGALS2, DYRK3, VSIR, RARRES2, CRK, GPC6, CD86, CD22, CXCL10, PLK1, CBX5, PTEN, FYN, S100A4, CNTFR, NOTCH3, FUT3, UCHL1, GRN, ULBP2, PLAT, HMOX2, LY9, CSF3, AGRP, CD70, IL7, MAPK9, SPARC, CA9, PDGFRB, TKT, STC1, IL22, AKR1A1, REG1A, HSP90AB1, LAYN, H1-2, SBDS, CNDP2, DCN, APP, PGLYRP1, ADAM12, TNFRSF13B, IL17RC, IFNL1, CD33, KDR, GPC5, HRG, FAM107A, RNF43, VEGFC, NAMPT, STAT1, TNFRSF1A, TIMP2, CRYZL1, SERPINA3, IL12RB1, PLG, TPM1, BST1, EDA2R, FABP3, BCL6, MST1R, PTH, GP1BA, SMPDL3A, ENTPD3, TLR4, FGF16, THPO, BCL2A1, KIR3DS1, PIANP, CCL27, SSRP1, MIF, PSMA6, PSME1, LRRK2, EIF5A, AIMP1, ARPP19, PDGFRA, FGF1, AZU1, GSN, TGFBR2, ERBB2, VCAM1, PRKACA, TPI1, HSPB1, CTSZ, PTPN6, TYMS, PDE4D, FABP1, SAA1, SPINT1, ANXA5, CD300C, DSCAM, IL1RAP, COLEC11, YWHAE, FGF7, BCAR3, IFNL2, PSMA2, TNFSF11, KLKB1, HCK, NCK1, CDH3, PTPN1, CAMK1D, KLK3, NSFL1C, TEK, MCL1, NPPB, CCL17, PRKCG, IDUA, NOG, CD93, RB1, CHST15, CD47, MMP12, COLEC12, MATK, H2AZ1, S100A9, OSM, EFNA5, LGALS3, IL1RAPL2, REN, LYVE1, SEMA6A, TEC, HGFAC, KIF23, KPNA2, CDH5, IL37, JUN, EEF1B2, TGFB3, CXCL9, NID2, PLA2G2A, RBP4, IL19, IL2RG, YWHAZ, IL13RA1, ANXA2, IL17RB, VAV1, KIT, EPHB2, ENTPD5, SCARB2, TPT1, ENO2, PPP3R1, CST7, FGF19, GRB2, IRF1, BTC, ETHE1, TFF3, IL16, PPBP, PDE5A, LTA4H, CSF3R, SPHK2, PSMD7, JAK2, C9, IGFBP3, FCGR3B, STIP1, CA3, ADAMTS13, MAPK1, FCN2, LPO, FCGR2A, MMP13, FCN1, RETN, RASA1, ENPP7, CD274, MATN3, CTF1, TK1, CTSA, APOA1, CXCL6, CTSC, MAPK3, NRP1, SIGLEC1, LCMT1, H2AC25, HAAO, HNRNPA2B1, CST1, TOP1, MYBPC1, CCL23, IFNGR1, AURKA, IL17A, PGM1, CD84, APCS, FCGR1A, MFRP, CTLA4, HSD17B10, SERPINA4, SEMA5A, ECM1, CHST2, CCL18, XRCC6, SIRT2, PPIE, DKK1, CSF2, IL1RN, CHEK1, FGFR1, IL6R, CA4, TNFSF8, SORCS2, DUSP3, KRAS, SLAMF7, CLU, SCT, HEMK2, CLEC4M, IFNAR1, IL3RA, CA7, VEGFA, WFIKKN2, FGG, TLR2, F9, AIP, MST1, CD38, TACSTD2, HP, CST6, PGK1, TIE1, IL36R, BSG, SOD1, FCN3, EFNB1, ADAMTS5, CKM, MBD4, IL2RA, GRAP2, GDF9, SPINT2, ACP5, GZMH, PEX5, ECE1, CTSV, EPHB4, GREM1, SUMO3, SPP1, OMD, KLK14, IL33R, ASAH2, CAMKK1, IL18BP, FGF12, LIN7B, PAFAH1B2, TP53, CD109
Column: 41514_2023_112_MOESM3_ESM.xlsx-Supplementary_Table_1-Unnamed_1; 41514_2023_112_MOESM3_ESM.xlsx-Supplementary_Table_3-Unnamed_1
Caption: Sample total protein was adjusted to **1**  Supplementary Table 1 and 3

Paper: PMC10326005
